Paper: PMC11969859
Source: Rummagene, which extracts columns of genes from supplementary tables. Genes are given as human symbols even where the study used another organism, and not in the table's order.

Column: 12967_2025_6327_MOESM2_ESM.docx-1-Symbol
Genes (26): ACSL5 ANKRD28 CLDN9 CLIC3 DCXR DZIP1L ECD EPB41L1 EPHA1 GALK1 IVL LETMD1 LMX1B MAPT MINPP1 NHLRC2 PHC2 PIGC PRP4K SLC39A14 SQLE THOC2 TMEM17 TRAPPC2 TRIM8 WDR19

Column: 12967_2025_6327_MOESM2_ESM.docx-2-Symbol
Genes (18): ACSL5 ANKRD28 CLIC3 DCXR DZIP1L EPB41L1 EPHA1 IVL MAPT MINPP1 NHLRC2 PHC2 PIGC PRP4K SLC39A14 THOC2 TRAPPC2 WDR19
